Paper: PMC4939734
Source: Rummagene, which extracts columns of genes from supplementary tables. Genes are given as human symbols even where the study used another organism, and not in the table's order.

Column: 13000_2016_Article_513.nxml--Antibody
Caption: (DAKO, Carpinteria, CA) with controls. Standard immunohistochemical studies were performed using the following antibodies: TLE**1**  Antibodies performed and subcellular distributionTLE1cytokeratinEMACD99Bcl-2CK7CD34S-100 proteinKi-67
Genes (5): TLE1, BCL2, KRT7, CD34, CD99
